Paper: PMC4283582
Source: Rummagene, which extracts columns of genes from supplementary tables. Genes are given as human symbols even where the study used another organism, and not in the table's order.

Column: v1.xml-Table_2-Gene
Genes (11): MT-ATP6, MT-CO1, MT-CO2, MT-CO3, MT-CYB, MT-ND1, MT-ND2, MT-ND3, MT-ND4, MT-ND5, MT-ND6

Column: v1.xml-Table_3-Name
Genes (10): DGUOK, DNA2, MPV17, POLG, POLG2, RRM2B, SUCLA2, SUCLG1, TK2, TYMP
